Gene lists read by software from the paper's tables and supplementary files (Rummagene). Names were converted to human gene symbols, whatever the organism studied; row order is not kept.

Genes (588): F11R CXCR3 IRF2BP2 TSPAN31 SULF1 SPESP1 CLN6 TMEM41B CYTH3 SLC38A1 FNDC3A ENO2 GJB2 RNF157 TMEM164 GARS1 PCBP2 VAMP3 SDC2 TMA7 MTUS1 AMPH RRAGD ICA1 POU6F1 ARID1A SLC7A1 DIPK2A GORASP1 ZNF227 LEF1 PARM1 RPRD1B B3GNT9 ID2 POLR2J RAB17 CCT4 PCDH1 CCSAP CNN2 SNX30 ARSI TMPPE NDNF DEPTOR DOCK4 SURF4 TPT1 SLC7A5 HSPA13 PIK3C2A SCML1 KDSR SPNS2 NFATC2IP AHCYL2 TIFA MARCKS SLC1A4 ASS1 ARID3B DGKH DPY30 FRMD1 BMP8B LONRF1 SIRPA SCN3A QKI PFKFB4 PYCARD H1-3 SERPINB9 RAPH1 HLA-DRA PRKCB ADGRV1 JMY DDIT4L BMP6 FHIP1A CIITA SECTM1 BSPRY RHOQ EMP2 SATB1 ADM2 ENAH AK4 TPP1 JARID2 FARP1 CRMP1 QPRT DMRTA1 ZNF215 ALCAM ALDH1L2 ITGB7 TXK PDLIM1 PCDHGC3 LURAP1L EYA4 TGFBR2 HSPA1B SRGAP2B SSBP2 NHSL3 PHGDH CCDC92 ZBTB21 ACTR3 ZMIZ2 MITF TMOD1 SLAMF6 CTSH NCMAP CCL4 SERINC5 TMEM230 YWHAE NFIL3 PRR15 TMEM63B FAM171A1 BUB1B SERTAD2 CABP4 FDFT1 TUBGCP4 RGS3 PTPRM ADM GAB2 SYNJ2 DRP2 CD3E PDIA3 PDGFB CSNK2A2 COX20 ACTN1 CDV3 LILRB4 CLIC5 NEO1 PPIC LARGE1 CELF2 MZB1 SQLE PATL1 C1orf21 PPP1R12B STARD5 PPARA ZNF217 CA8 TMEM255B NT5C1A PAPSS2 TMEM38A KCNQ3 PSAT1 SC5D SLC1A5 HDAC9 LRATD2 CBS RGS9 HAVCR2 OTULINL ENPP5 ZDHHC16 TGFBR3 TBL1X AIDA CD109 PBXIP1 MAP7 EGFR RPL41 PLK2 SLC43A1 VEGFA GEM DAGLB RASSF2 P2RY10 NUCB2 MPC1 TMEM98 SLC6A9 PCK2 OLIG1 EPS8L2 SEC24D PHLDA1 ATP11A RALB NIPA2 PDGFC FRAS1 KMT2E MYBPC2 ANXA2R MAD2L1BP PLCH2 PTTG1IP IL17RC LGI2 TTC39C ATF3 SCPEP1 P4HA2 EEF1AKMT3 ZDHHC11 GRHL3 ANP32E SPTLC3 SCD CCNB1IP1 SERPINB6 CLTC MAP3K8 CD300A SETD1B CLIC4 LMAN1 ABRACL WDFY3 LTBP1 PLEKHA5 SNTB2 C21orf58 IRS1 LSS EBP SOAT2 CX3CR1 MAST2 SLC25A20 BACH2 SNTB1 PLPP5 RIPK2 ARL1 GSDMC SIAH2 ST8SIA2 SLC3A2 IQSEC1 FDPS TMOD3 STON2 STT3A TNFAIP3 PLXND1 MID1IP1 LY86 OAZ2 CCDC141 H2BC26 TAOK1 ANP32B CANX FRMD3 P2RX1 GPC4 MYCN EPAS1 UQCRH SPNS3 TSPAN7 PVALB VLDLR TMEM144 ETHE1 APOLD1 MAFF FADS2 TPM4 PCP4 CD63 HYI SEC61A1 SRRM1 HERPUD1 FERMT2 SPINK2 CREB3L2 DUSP5 RUNX2 RRAS2 CAMK2G SNCAIP RIMS2 RAB26 GLIPR1 FUS ITGB5 LOXL4 ARHGAP6 MYO5C CTSB ITGA4 PITPNC1 TCN2 TRAF7 ADCY1 UGT2B17 GALNT10 ADAMTS15 MAP3K1 KRT15 TMPRSS15 SLC22A5 EIF3H PRR5L MOB3A CALU ATP10B PRNP REEP1 CCN2 NEU1 DSE LMO4 TEX261 SMOC1 ADCY5 CRIM1 SHC1 TTN ERP44 RNF183 MYO1D KCNS3 SLCO4C1 MIA3 OSBPL6 SRGAP2 SLMAP CREG1 MICA HID1 DCUN1D4 RPS18 APBB1IP ABCB9 TXNIP HUNK CHST8 CALHM5 ANLN ZMIZ1 CD276 RHOBTB2 SCMH1 WLS HSBP1 FADS1 TFAP2C AP3D1 CD151 EDEM3 RNF133 CRYBB1 TMA16 SLC38A7 DOCK5 JAK1 ARHGEF38 HSD17B12 HMGA1 PRKCQ SLC38A2 MARVELD3 BHLHE40 MAML3 SACK1D RASAL2 BMAL1 AFAP1L2 CDON SSH1 BEX5 DNAH6 IQGAP3 SETBP1 SNX22 GADD45B HRH2 TADA2B SEC11A EZR ZP1 NECTIN3 SLC39A6 TNFRSF13B MYCL ZNF165 EXOSC1 RNF103 PCDH12 SH2B2 HMGCS1 ZC3H12A GMPPB PSPH PRKCE CHRNA1 XPNPEP1 BLVRA DBI CASP2 PLP2 PAQR4 SGPP2 TUBB2B SLAIN1 POPDC1 FKBP11 SEC61B ST13 SLC24A3 RCSD1 DPYSL3 TMEM132E THEMIS SH3RF3 H2AZ1 EEIG1 TMTC1 OVOL2 FAM107B UCP2 HDLBP LPGAT1 KDELR2 RPL27A SH3RF2 GRPEL2 GPATCH11 PLA2G4A METRNL RPS20 MAL2 ADTRP MAMDC2 ANTXR1 CD82 SEC24A NPNT CHAC1 XYLT1 UBE2QL1 MANF TNFRSF25 EIF2S2 PLOD2 RGS6 MPZL1 PDIA6 RNF148 C13orf46 CARD8 TRIM72 YPEL2 GTF2IRD1 MAGEC3 MTHFD2 UACA RASSF4 LPCAT4 SPINT1 VEPH1 UBE2J1 SLC9D1 ICOSLG CXCL16 NOA1 KY VCL MVD KIFC3 SLC25A1 HNRNPA3 PLXNA2 AMOTL2 KLF3 PRPF31 DDX21 MPZL2 RASAL1 CBX7 DHRS3 IGFBP3 INSIG1 MTMR10 TMEM167B TMED2 ACAT2 TRIP13 PPFIA4 TMT1A GRB14 SLC35C1 PTPRG ACVR2B PNP XPOT FAR2 FREM2 PIP5KL1 SYNDIG1 FADS3 GATB DHTKD1 SLC31A1 SPTB BCL2L13 NFATC2 ATP6V1C2 TOX2 FHL1 ZDHHC14 MYO1E PROX1 SELENOT DSP SHTN1 RASGEF1B SRF RPN1 TNIK RBL1 MAB21L4 SV2C MFSD2A POLR2A PDE3B TRIM36 RUFY3 CACNB3 PRRG4 APOL6 LGALS8 SLC17A5 TMEM216 NACC1 SRRM2 PKDCC CCDC136 STS GDNF SCX GPT2 SLC9A9 KLF10 CPS1 ASRGL1 AKAP19 MME TRIP10 GNPTAB CADPS2 SHMT2 RAI14 DMBT1 CALHM2 DUSP4 KMT2C ATP6V0E1 NAV2 NSD2 RHOBTB1 UBAC2 SPSB1 SLC7A11 IFI27L1 E2F7 SMARCD1 BCLAF3
Column: Supplemental_Table_S1.xlsx-RNA-seq_3d_5d_decreased-Official_Gene_Symbol

Genes (181): SIAH2 SREBF2 SSBP2 CTH TGOLN2 CDK16 CLTC KMT2E EBP ATF3 TMEM229B CYTH2 SH2B3 TLE4 ABCA7 TMT1A PCDH12 ARHGEF38 TMEM39A FADS1 COL4A3 HNRNPA3 CNN2 TRAF7 SLC17A5 ACSS2 MBD6 HM13 GRHL3 APOLD1 EDEM3 HSD17B12 ANKHD1-EIF4EBP3 TNFRSF13B CADPS2 SPRED2 SETD1B RARA COX20 SETD5 BCL9L TPCN1 CANX RASGRP3 POLR2A EGR1 DNAJC1 NABP1 OLIG1 SPON2 CITED2 CASP2 MANF ITGB5 POU2AF1 AHCYL2 DUSP4 DBI RAB24 MTHFD2 RCSD1 TRPM8 SLC1A4 FADS2 IGBP1 ANKRD23 HERPUD1 SEC11C TSPAN31 FDFT1 F11R SCML1 GMPPB CELF2 PPP1R13L MAP4 WIPI1 ARID3B KLF10 SELENOT RNF183 HNRNPA2B1 KCNQ1 BHLHE40 SETBP1 ITGB7 PROX1 FAAH2 GRB14 UCP2 BFSP2 FCMR PIK3C2A RBL1 ITGA4 TXNIP CDV3 TNFAIP3 RGS3 GLCCI1 ZP1 SEPTIN6 INSIG1 CD82 MAML3 ID2 P4HA1 PAIP2B GADD45B MAD2L1BP ST6GAL1 SLC38A1 NLRP11 TMEM38A KCTD13 MID1IP1 JARID2 TSPOAP1 STT3A ADM TMC8 RNF122 ERN1 EIF2S2 UBE2J1 CREB3L2 ANP32E IRF2BP2 P4HB RASSF4 PRKACA MZB1 RPL27A TOX2 RPL41 AP3D1 H2AZ1 LNP1 ZNF217 NUCB2 STK40 HYOU1 GPATCH11 SSUH2 DIPK2A SERTAD2 AKAP19 FNDC3A SYVN1 SRRM1 EIF4EBP1 NFKBIZ AIDA SHC1 TRIP13 CACNB1 ARID5B LDLR BEND6 PTPN23 KCNN3 FBXO40 RPL23A NFE2L1 IGLL5 SRGAP2 RHBDF2 SLC3A2 DDIT3 MOB3A ANXA2R SACK1D GTPBP1 ENO2 DDIT4 EIF1 AMPD3 SEMA4A CLIC4 SLC38A2 DSE
Column: Supplemental_Table_S2_ADA2B_Core_Targets.xlsx-3d_ADA2B_core_targets-Official_Gene_Symbol

Genes (325): FAM111B NPM1 CACYBP SLC17A5 H3C7 RBBP4 AMDHD2 ENO2 UBE2J1 CARHSP1 PDXK CDCA8 AIDA NUCB2 RCAN3 STIL TSPAN31 ATAD2 GAPDH RPA3 HSD17B12 SLC4A7 H2BC11 CADPS2 CCNE2 CHCHD7 SLC38A1 TMEM243 ANP32E SHC1 ZFP36L2 GRHL3 HNRNPA3 RGS3 PRDX6 ARHGAP10 RASSF4 RPL39L HNRNPD FDFT1 XPO1 RNF183 DLAT SVIP CDC25B TMPO MZB1 ATP2C1 ANKRD12 CENPL ABHD17B EDEM3 HEMGN CLIC4 ADM MKI67 H2BC3 TRAF7 CKAP2L SETBP1 AHCYL2 CHPT1 CDK1 HNRNPR DBI F11R CCDC86 SLFN13 JARID2 MELTF EBP CERK ZP1 KNTC1 TNFAIP3 NUP153 HSPA5 VAMP1 RAD1 FABP5 SUCO SLC3A2 HSPA8 RAP2A UBE2T POLR1G ZBTB38 ABHD12 SCML1 CBX3 DUSP7 TRIP13 PTMA CNN2 OIP5 RBL1 SRGAP2 OLIG1 SDHA LPIN2 ATP8A1 MAZ SFXN2 PSMG1 CEP57 CEP78 ADAM10 AURKB ANAPC15 MAML3 AMD1 SNRPG LMNB1 DNAJC3 SESN3 RELT PPAT USP1 CPAP H2AC15 BRIX1 GFI1 SRSF3 ZNF217 ORC6 ZNF101 H4C9 CDCA2 MYBL2 SRSF2 PHLPP1 APOLD1 CBX5 GRB14 TXNIP DTL GNPDA1 CD47 BRIP1 SET SMC4 SLC20A1 SSR3 DCBLD2 TOX2 PIK3C2A ARHGEF38 ACER3 RABGGTB PCDH12 TMEM141 C2orf76 CKS2 MICAL2 CHEK1 DHFR H4C2 ELOC SSBP2 JCHAIN TMEM43 GMPPB MTHFD2 SRSF7 SELENOT HYCC1 DNAJC9 PSMA3 KCNQ5 STT3A ESRRA SEC61G LCP1 E2F8 ERI2 SETD1B FNDC3A CEP152 SOX4 CDV3 BCLAF1 STT3B PTEN H2AC12 LARP1B CANX PSMC3IP CDC6 TPP2 HMGN1 TMEM38A ID2 WDR82 GADD45B PROX1 ANXA2R DUSP4 PKNOX1 FOXP2 CHRAC1 MANF ITGA4 INSIG1 COX20 ZNF367 NANS XRCC2 KMT2E IDI1 HMGB1 RPL27A COX7A2L PTGES3 TFRC MID1IP1 HNRNPF BCOR TMT1A PAICS FBXO5 ARID3A EIF4A1 FH CASP2 AP3D1 SUB1 H3C12 CNOT1 MYH9 SIAH2 CELF2 USP22 SERP1 MAN2A1 KLHDC2 ITGB7 IL6R TYMS FUBP1 ARID3B GOLPH3 RCSD1 ITGB5 NNT WARS2 CLTC TNFRSF13B KCTD9 MPV17L2 MAD2L1BP HERPUD1 POLE3 H2AZ1 GPATCH11 H1-1 LRRC14B DSE SLC1A4 NDUFV2 KLF10 RELL1 AMOTL1 RPL39 SERTAD2 TMEM70 CASP8 NEMP1 HMGCR PCNA IRF2BP2 SACK1D EIF2S2 BHLHE40 PGK1 GMNN NEXMIF H4C3 UHRF1 B3GALNT2 GDI2 MOB3A TTC7A SRRM1 DIP2A CCNA2 HSPD1 CENPF CHMP4C DIPK2A PPM1L SYNCRIP POLR2A HTRA2 M6PR FOXN2 SLC25A25 CDC25C EZH2 ST3GAL6 CCND2 DONSON MCM3 ATF3 FADS1 WDR76 GGCT LRP8 PPP6R3 CD82 FAM111A WDR1 HNRNPAB RPL41 FADS2 AKAP19 SRGAP2C MPC2 CREB3L2 UCP2 RRM2 STMN1 SLC38A2 TAF1D SLC39A8 SGK1
Column: Supplemental_Table_S2_ADA2B_Core_Targets.xlsx-5d_ADA2B_core_targets-Official_Gene_Symbol

Paper: PMC11444170
